Source: Rummagene, which extracts columns of genes from supplementary tables. Genes are given as human symbols even where the study used another organism, and not in the table's order.

Genes (7): ART4, CBLIF, ERMAP, HLA-C, PC, SLC4A1, TCN1
Column: CIN2022-8958865.nxml--Variable_name
Caption: the number of population at the end of each year, are given in Tables **1**  Descriptive statistics of each variablePESCMHCHCPCSSDIDOGDPFDIINFPS

Paper: PMC9448549
